Paper: PMC11191986
Source: Rummagene, which extracts columns of genes from supplementary tables. Genes are given as human symbols even where the study used another organism, and not in the table's order.

Column: medi-103-e38315.nxml-Table_1-Gene_name
Genes (11): ADH1C, APOB, CLDN4, COL1A1, CXCL8, CYP1A1, CYP1A2, F3, FOS, MMP1, SERPINE1
